Gene lists read by software from the paper's tables and supplementary files (Rummagene). Names were converted to human gene symbols, whatever the organism studied; row order is not kept.

Genes (53): ABCG1, ANKRD11, APBA2, ATG4D, ATP5PO, AXIN1, BCAN, CARD10, CD247, CHD3, CIROZ, CPSF4L, DAPK2, DHCR24, DPEP2, EAF2, FGD2, FSD2, ICA1, KLHL18, LGALS3BP, MIDEAS, MYO5C, NFIA, NOD2, NPM1, P4HB, PHGDH, PIK3IP1, PKN1, PROC, PRR5L, RFC2, RHBDF2, RMI2, RPS6KA2, SH2B2, SLC11A1, SLC34A1, SLC43A1, SLCO3A1, SREBF1, SYNJ2, TAB1, TIE1, TOX2, TRIO, UFM1, UGGT1, VMP1, VPS25, WRAP73, ZZEF1
Column: 13148_2021_1042_MOESM1_ESM.docx-0-Gene
Caption: Of the **1**  Additional file 1. This additional file contains results in the IoW cohort from linear mixed models of the 64 previously identified BMI-associated CpGs

Genes (7): CACNA2D3, FSD2, KRTAP13-4, LRP5, P2RX4, SYNPO2, TMOD3
Column: 13148_2021_Article_1042.nxml--Unnamed_6
Caption: their mapped genes was statistically significant or marginally significant at a significance level of 0.0**5**  Correlation between DNAm and gene expression for CpGs showing associations consistent between the IoW and ALSPAC cohortsP2RX4PCDHGC3PCDHGA6LYNX1KIAA1211NARFLPRAP1

Genes (18): ANGEL2, ANKRD34B, ATP11A, CIAO3, CRACD, FLNB, HOXB3, KLHL32, LYNX1, NPTX2, P2RX4, PRAP1, PTPRO, RAB11FIP3, RADIL, SIX2, SLIT3, WDR19
Column: 13148_2021_Article_1042.nxml--Unnamed_10

Genes (7): CIAO3, CRACD, LYNX1, P2RX4, PCDHGA6, PCDHGC3, PRAP1
Column: 13148_2021_Article_1042.nxml--Gene

Paper: PMC7995693
